Paper: PMC11094841
Gene lists read by software from the paper's tables and supplementary files (Rummagene). Names were converted to human gene symbols, whatever the organism studied; row order is not kept.

Column: AMS-20-2-130287.nxml-Table_I-Gene
Genes (6): ATP5F1A CBX5 GAPDH GDF3 GRIN2B VDAC3
